Source: Rummagene, which extracts columns of genes from supplementary tables. Genes are given as human symbols even where the study used another organism, and not in the table's order.

Genes (73): SLC25A46, LTBP4, PPP1R3D, ZMYM1, ARHGEF39, FOXO3, ADH4, GNG2, SLC38A10, RHOG, ARHGEF1, FAM193A, LAMB4, HOXC9, KLHL15, SDC1, LIPT2, PSENEN, CCM2, KIF2B, LYZ, OBSL1, ARL15, ANKRD46, XPR1, KHNYN, BTN2A1, SH2D2A, UXT, VAMP3, RARG, ERCC4, SLC71A2, EHBP1L1, ZBTB10, PLCD4, FAM219B, MBIP, RGN, ITFG2, KIAA1671, NEK1, KATNAL2, GPT, NADSYN1, SLC12A9, IFT20, FAM177A1, PFKFB2, CASP7, POMT1, GSDME, IL12RB2, FGG, MKLN1, MRTFB, ZCCHC17, FAM168A, TRIM36, STX7, PLEKHF2, RLIG1, CEBPG, MCF2L, FGF6, IGSF3, KIFAP3, BORCS8, ODF4, HOMEZ, MICALL1, GAP43, SHB
Column: Table1.xlsx-Y79-T_vs_Y79有无差异分析-Gene_Name

Genes (47): CPTP, KIF2B, CYP27C1, FHOD3, LAMC1, RTL8C, TMEM69, ITFG2, ANTXR1, PTTG1, COX16, ANKRD11, FOXB2, ACAD10, MICAL1, MPPED2, SLC25A17, PEX16, RB1CC1, ZNF607, TTL, SSH3, ACAP2, POC5, WDR83, LARP1B, SLC16A10, LSM10, MBNL3, CTSL, ZDHHC6, PACC1, C2CD3, PCDHB16, NRDE2, PRAF2, HOXC9, KMT2C, BLOC1S6, FGD4, LAPTM4B, CREG1, PDZD8, TTC14, RHOB, PWWP2A, SLC25A33
Column: Table1.xlsx-Weri-T_vs_Weri有无差异分析-Gene_Name

Genes (150): CAPN2, CENPS, NMRAL1, CDC42EP3, PRUNE2, LIX1L, RS1, SP9, C1QL3, SCYL3, ATAD3C, NPTX1, PNPLA4, PDLIM3, TMEM179, ZNF76, AQP1, CECR2, FILIP1L, ELP4, ERCC4, UQCC4, SLC1A3, GAP43, ZCCHC17, LIMD1, RERG, CASP7, FAM114A1, TMEM69, MPP7, VXN, MANBA, RARG, MAGEA6, S100A6, KBTBD7, TFF1, SALL3, CALB2, RBMS1, DHRS2, DIRAS2, CHURC1, ST3GAL4, DPP8, TMEM35A, FMC1, SLC19A2, POMT1, FERRY3, MT-ND3, LSM10, NDN, ARL4D, PHKG2, SLC71A2, OBSL1, SYNGR3, KHNYN, KATNAL2, SNX18, APLP2, LBH, IGSF3, BORCS8, DPH3, ANAPC16, TMEM167A, CAMKK2, TREX1, SLC9A6, SLC5A3, FHOD3, NIPSNAP3B, GSTM4, ACP5, PLCD4, IP6K1, MCF2L, FXYD6, SUOX, PLSCR1, IMPACT, PNKD, UNCX, RAX2, SUPT7L, EML2, ARV1, EGLN1, PFKFB2, FAT1, TMSB15B, MICALL1, ODF4, PSTPIP1, GALNT14, MAP4K1, CARD19, RGN, TMEM177, SFRP2, SSH3, GNAT1, TRPM3, IFT27, SLC25A26, DCLK1, EHBP1L1, PTTG1, PRAF2, TRIM36, ITFG2, CEBPG, KIAA1191, PIGM, GCHFR, GSTT1, KIF2B, BMP2K, NRDE2, CCDC167, IGFBPL1, SRD5A3, GSPT2, TLE4, CHFR, FAM219B, P4HTM, GRB10, CCDC77, MAGEA3, ZFAND2B, TTC14, ABTB2, FOLR1, RPP25, ZIC5, SPATS2L, SLCO4A1, TEX30, ZSWIM8, XRCC3, CRLF1, PAQR7, SDC4, UBIAD1, SMG8, MEST
Column: Table1.xlsx-Y79_vs_Weri有无差异分析-Gene_Name

Genes (188): RAB30, C1QTNF4, GPT, SLC16A10, ARHGAP44, MICAL1, ARL4D, LIPT2, ZNF607, IFT20, KIF2B, TMEM167A, HTRA1, RERG, ADH4, ACAD10, VXN, FGD4, SDHAF3, SHB, LIX1L, IFT27, ANGEL2, ARHGEF1, RAX2, CECR2, LBH, SLC25A46, FAAH, NMRAL1, SP9, FGF6, ZER1, XPR1, GNG2, ITFG2, NDN, HOXC6, RB1CC1, GALNT14, NDRG2, MEST, SH2D2A, FILIP1L, TRERF1, PEX16, RHOG, SNX18, UBIAD1, GSTT1, TMSB15B, DENND3, CREG1, PDZD8, RUSC1, GSDME, GCC1, S100A6, XRCC3, ZIC5, FXYD6, RBMS1, FAM177A1, PGAM2, ZBTB10, LYZ, AMT, SEPTIN12, DOCK6, ARL15, KBTBD7, DHRS2, COCH, PRUNE2, GRB10, MAGEA3, RS1, FGG, SLC1A3, FAM114A1, MRTFA, TMEM35A, SLC38A10, ADAM11, PWWP2A, PACC1, NPTX1, JMJD7, MBIP, APLP2, TREX1, IMPACT, LTBP4, RTL8C, HOMEZ, HLA-B, AGO3, GNAT1, NIPSNAP3B, CHFR, LPP, S100A9, ACP5, TIAM2, CTSL, CNOT4, CDT1, CYP27A1, RAD9A, TXNDC16, BTN2A1, KIFAP3, UQCC4, MAGEA6, LRRC8D, TEX30, FOLR1, NHLRC1, MT-ND3, LIMD1, PAQR7, ENPP4, CARD19, ATN1, POC5, C1QL3, MRTFB, VAMP3, SMG8, CENPS, ZDHHC6, NADSYN1, SNAPC5, IP6K1, PPP1R3D, ACAP2, CYP27C1, ZMYM1, FBXO28, EGLN1, MBNL3, MPPED2, APOBEC3B, WDR83, JUN, PPM1H, CIBAR1, CCDC167, TTL, SCYL3, TP73, SLC5A3, PDE9A, IGFBPL1, PLEKHF2, BRMS1, CEND1, KIAA1671, AQP1, MDK, TMEM161A, SLC19A2, AP3S2, ANKRD11, SLC25A33, PNKD, CCM2, PIGM, SS18L2, FAM168A, SDC4, CNTNAP2, DENND1B, GCHFR, PRSS12, PCDHB16, ARV1, SNAP47, KLHL15, LAMC1, PSENEN, LARP1B, MKLN1, ELP4, RLIG1, SFRP2, SLC25A17, ANTXR1
Column: Table1.xlsx-Y79-T_vs_Weri-T有无差异分析-Gene_Name

Paper: PMC12727911
